Paper: PMC11203559
Source: Rummagene, which extracts columns of genes from supplementary tables. Genes are given as human symbols even where the study used another organism, and not in the table's order.

Column: ijms-25-06514.nxml-Table_1-Target_Gene
Genes (5): VEGFA, GAPDH, MMP13, ADAMTS5, MMP3
